Paper: PMC11899081
Source: Rummagene, which extracts columns of genes from supplementary tables. Genes are given as human symbols even where the study used another organism, and not in the table's order.

Column: cancers-17-00825.nxml-Table_5-Unnamed_0; cancers-17-00825.nxml-Table_6-Unnamed_0
Genes (10): ALK CD274 EGFR ERBB2 FGFR1 NTRK1 NTRK3 PTEN RET ROS1
